Paper: PMC5303255
Source: Rummagene, which extracts columns of genes from supplementary tables. Genes are given as human symbols even where the study used another organism, and not in the table's order.

Column: 12935_2017_Article_397.nxml--NK_receptor
Caption: Reverse transcription polymerase chain reaction was performed as previously described on 23 NK ligands [**1**]  NK ligand primers used for RT-PCRMICAMICBULBP-1ULBP-2ULBP-3ULBP-4HLA-EHLA-GCD48NTBAHLA-FLLT-1PVR-1PVR-2Nectin2-1Nectin2-2CD72CD80ICAM-1LFA-3CRACCFasDR4DR5-1DR5-2TNFR1
Genes (11): CD2 CD226 CD28 KLRB1 KLRK1 LILRB2 SEMA4D SLAMF6 SLAMF7 TNF TNFSF10

Column: 12935_2017_Article_397.nxml--Ligands
Genes (14): CD48 CD58 CD72 CD80 CLEC2D HLA-E HLA-F HLA-G ICAM1 MICA MICB SLAMF6 SLAMF7 TNFRSF1A
